Paper: PMC3787734
Gene lists read by software from the paper's tables and supplementary files (Rummagene). Names were converted to human gene symbols, whatever the organism studied; row order is not kept.

Column: main.nxml--Mammalian_orthologs
Caption: yeast. Nevertheless, the majority of AdoMet-dependent methyltransferases are conserved between yeast and humans. In **Table 1**  Comparison of yeast and human AdoMet-dependent methyltransferases grouped by substrate specificity. The whole list of known and putative yeast and human AdoMet-dependent methyltransferases can be found in [18], [17], respectivelyDNMT1, DNMT2, DNMT3a, DNMT3bRNMTMETTL3TGS1NOP2WBSCR22DIMT1, TFB1MFTSJ1, FTSJ2, FTSJ3MRM1TRMT1, TRMTL1, TRMT5, RG9MTD2, METTL1, TRMT11, TRMT12TRMT2A, ALKBH8, KIAA145NSUN2, NSUN3, NSUN5TRMT6TARBP1, FTSJ1, CCDC76TYW3LCMT2SET superfamily consisting of SUV39, SET1, SET2, RIZ, SMYD, EZ and SUV4-20 families, SET7/9, SET8, DOT1LSETD6PRMT1, PRMT3, PRMT4 (CARM1), PRMT6, PRMT8PRMT5 (JBP1), PRMT7–METTL18METTL11ALCMT1ICMTPCMT1−N6AMT1HEMK1PEMTGNMTGAMTCOQ3, COQ5PNMTASMTHNMTCOMTINMTNNMT
Genes (26): ASMT, BUD23, COMT, GAMT, GNMT, HEMK1, HEMK2, HNMT, ICMT, INMT, LCMT1, LCMT2, METTL18, METTL3, MRM1, NNMT, NOP2, NTMT1, PCMT1, PEMT, PNMT, RNMT, SETD6, TGS1, TRMT6, TYW3
